Paper: PMC7484178 (part 1 of 3)
Source: Rummagene, which extracts columns of genes from supplementary tables. Genes are given as human symbols even where the study used another organism, and not in the table's order.

Column: mmc2.xlsx-1_General_Cell_Markers-Gene
Caption: See also Figure S1 and Tables S1 and **S2**  Table S2. Gene Lists, Related to Figures 1, 2, and 3Excel file containing four sheets of gene lists including 1) Cell type markers 2) COSMIC tier 1 genes 3) Genes included in each cancer cell signature and 4) Immune markers
Genes (24): ACTA2, CD3G, KRT19, BLNK, PMEL, CSF1R, ALB, VWF, CD79A, EPCAM, PECAM1, THY1, CD34, MLANA, FAP, MYL9, CD68, MYLK, MCAM, SFN, PTPRC, CD207, CD3E, MARCO

Column: mmc2.xlsx-2_COSMIC_Tier_1_Genes-Cosmic_Tier_1_Genes
Genes (55): MAP2K2, CD74, HIP1, NF1, STK11, RET, VHL, KEAP1, BTK, FGFR2, HIF1A, SETD2, TPR, CCDC6, MYCL, RAD21, STRN, KDR, EGFR, ERBB4, TFG, MAP2K1, BRIP1, NOTCH1, FGFR1, ALK, RARA, BRCA2, TP63, NKX2-1, TP53, RB1, JAK1, PTPN13, NFE2L2, DDR2, TET2, GRIN2A, RBM10, ERBB2, PTPRT, PIK3CB, BAP1, SMAD4, PIK3CA, SOX2, KRAS, ROS1, CTNNB1, AKT1, DROSHA, TPM3, BRAF, SMARCA4, SPTA1

Column: mmc2.xlsx-3_Cancer_Cell_Signature_Genes-Avelolar_Signature
Genes (16): AGER, CLDN18, SFTPD, AQP4, SCGB3A1, LAMP1, SFTPB, ABCA3, PGC, NKX2-1, FOXA2, GATA6, HOPX, NAPSA, SFTPC, IGFBP2

Column: mmc2.xlsx-4_Immune_Markers-Gene
Genes (60): APOE, LAMP5, CD1C, RNASE1, DERL3, LRRC26, SCT, CD68, FCGR3B, CXCR2, CLEC4C, C1QA, NDRG2, LILRA4, XBP1, FOLR2, CD3E, PAX5, TREM2, MZB1, IRF8, PACSIN1, C1QB, ACTB, FCER1A, BANK1, GAPDH, ALPL, DNASE1L3, PRDM1, CD2, MMP25, SLC32A1, MS4A2, IRF4, CD3G, CMTM2, SDC1, CD79A, PROK2, IGLL5, CMA1, NUPR1, TNFRSF10C, JCHAIN, CCL3L1, ADGRG3, MARCO, SHD, TPSB2, MME, MS4A1, CSF1R, CD1E, CD3D, CXCR1, CYP2S1, GLDN, TPSAB1, PKIB

Column: mmc4.xlsx-1_Cancer_TN_vs_RD-gene
Caption: transcriptional profiles of individual cancer cells obtained from tumor samples from TN to RD (**Table S4**)  Table S4. Detailed Differentially Expressed Genes, Related to Figures 3 and 5Detailed summary of differentially expressed genes among all comparison groups
Genes (771): TBC1D24, CXCL16, MAST4, PLAAT4, CPM, MMP15, SBDS, FMO2, CYP2B6, C1S, AKR7A2, AASS, IFI30, ARHGEF19, CYB5B, TMEM125, GOLT1B, HIRIP3, G0S2, SYDE2, PMEPA1, RPL8, GCNT2, ASS1, ZNF331, KHNYN, LAMA5, NEDD8, PYGB, NUDC, PPP1R9A, COL4A3, HLA-DPA1, NKX2-1, TUBA4A, SUSD2, SRCAP, PTP4A2, ZBTB38, SUCO, SOD2, KIF16B, EMC1, SMG1, PIGR, PPL, MBIP, BCAT1, ACADVL, TPM3, CLDN2, IMPA2, NMRAL1, EPAS1, TNS1, MED8, SELENOM, LSR, TM4SF1, CDIPT, ORMDL3, WWC2, IFIT2, BEX4, MECOM, SELENBP1, ADGRF5, BTG2, SCGB3A1, LGSN, VDAC3, DHRS1, RASL11A, IRX2, AZGP1, IDO1, PON3, OSBPL9, SCGB3A2, NFIX, WDR6, RCN3, CHLSN, CDC42, CTSE, FOSB, TCEA3, CAT, RARRES1, CXCL17, NASP, CAP1, TMPRSS2, STEAP4, RCC2, SDC4, TPD52, MXRA8, MYLIP, PWWP2A, ACAA1, ADK, GNPTG, AHCYL2, LMNA, APMAP, GFUS, LTBP3, HLA-DOA, SYNJ2, PRKCZ, SNTB2, PARD6B, CHD9, MRPL14, SH3RF1, HOXD1, DEGS1, APOL2, MRPL55, MAGED1, C3, TIMMDC1, CRABP2, CA2, CRLS1, AK1, WWP2, DAPK2, AGTRAP, COBLL1, VAMP3, RARRES2, AREG, BFAR, VPS13D, MTRFR, PMVK, IER3, UNC50, AQP1, EPB41L5, QKI, HLA-E, CRTAC1, PGP, UBR4, PBXIP1, ILRUN, RPS13, EMP2, PSMB9, NFAT5, DMBT1, CDV3, ELOB, CNOT2, TOX4, TRAP1, POR, BLVRA, SEMA4A, SELENOP, PTPN14, NFIB, PDLIM2, HLA-DMB, MAFF, PLXNA2, HLA-DPB1, SERP1, MRPS18A, CCL2, PDXDC1, ARPC5, IL6R, ADIRF, HLTF, CPNE3, HSPA6, EMP1, SDHA, CSRP1, ATP6V0B, CNN2, TMEM208, TACC1, ZDHHC11, BATF2, SLC35F6, CADM1, NFATC3, ITPR3, VASN, TRIM44, CNIH4, BAG3, MTARC1, CALM1, DLC1, TMEM9, IFI6, LPIN2, TMEM37, SLC3A2, MBTPS1, RAP2B, TFAP2C, SLC39A7, CD47, SFTPB, ZSCAN31, TPPP, CD44, PABPC1, HOOK3, EFNA1, SCNN1B, LRRC47, KMT2C, MX1, IFIT1, POLH, ESAM, PTPRF, EGR1, PXMP4, ZC2HC1A, SZT2, ALDH3A2, NIPSNAP2, HLA-DRB5, ARFGEF3, SPAG7, C6orf62, PARP1, DCXR, ABCF1, EXPH5, MYO1C, DNAJA3, RAB6A, BRIX1, ISG15, GGTLC1, CLTB, IFITM3, LIMS1, ANKRD29, NUPR1, ZC3H12A, BAMBI, FAM184A, ENO2, HOOK1, ATF3, KCNK15, CAPZB, GSE1, AARS1, ADI1, GLCCI1, H2AZ2, ELOC, MDK, RFC1, HMGCS1, CEBPD, NUBP2, RAD21, SMAP1, HSP90AB1, ACSL5, NFATC2IP, SSR2, YOD1, UBR2, AQP4, FHL2, MPV17L2, RASL11B, F11R, HIF1A, YPEL3, MYO1B, SLC16A5, IGFBP2, GPRIN2, RPS27, S100A14, CIAO3, MBNL1, SLC50A1, GDF15, GOLGB1, MAD1L1, CAV1, DEPP1, RNPS1, RAB25, APRT, TMEM150A, ARL2BP, FOXQ1, RSL1D1, RBL2, TNRC6A, PFKFB2, FABP3, DDX17, FBLN5, CEACAM6, CHCHD2, SSU72, LAPTM4B, CLDN18, SRSF6, MXD4, TAPBP, ATP1B1, GALNT11, BOK, MAGI3, PHIP, RNF181, KPNA6, CXCL14, PNKD, ATL2, HLA-DQA2, SPG7, PIK3C2A, ZNF165, SLC68A1, TANGO6, SRSF7, CCNL2, TBL1XR1, HMGB3, TBL3, FNIP2, NAXE, HLA-DRA, LZTR1, GGCX, PSME2, C1orf122, CXCL3, TENT5A, ACOT13, CLIC2, IDI1, KLHL35, MR1, UQCRC2, PPP1R10, TSPAN14, ABCA1, KRT7, MYCBP2, DAPK1, ESRP2, CDH1, PLEKHG2, GALM, PDE4C, YWHAG, TACSTD2, SMARCC2, LIMCH1, ARHGEF17, THUMPD1, PABPC4, EIF3H, SLC25A36, PSMB2, WNK1, GNAI2, LRIG2, P3H2, NDNF, CHP1, PIGA, AHNAK2, TNFRSF12A, SPINT2, DEDD2, PLD3, SERINC5, EGFR, SF3B1, SLC9A5, LDHD, IGFBP7, PARN, RNF114, DRAM1, PARP14, POLR2C, EDN1, MTARC2, NECAB3, IRF2BP2, ABCC6, GOLGA4, SPEN, TUBB, CPAMD8, PLLP, BAZ1B, RB1CC1, ADGRD1, LAMA3, DIPK2A, IFIT3, RNF5, ETF1, VSIG10, C4BPB, HAS3, BLVRB, NHSL1, TRAPPC3, YTHDF2, USP39, ZC3HAV1, ZBTB20, RGS16, TUBA1B, ABCA3, CAPN2, KCNJ15, PPCS, NINJ2, EEF1D, RPL13, CSNK2B, VKORC1, FBXO42, BCKDK, MTHFR, ARRB1, RPS15A, PRDX5, ACP5, CEBPA, REEP3, LEMD3, TERF2IP, NUAK2, DFFA, GLS, DGLUCY, KRTCAP2, THOC2, ATP13A4, BPTF, SMC4, PER3, NDUFB2, NRIP3, TMT1A, ZDHHC16, RAB11FIP1, TGFBI, SCUBE3, COMMD9, LMO3, MYO6, SLC22A31, RNASE1, ASRGL1, SERPINH1, UBN1, SP100, BMP4, MDM4, ARHGAP1, IQCN, ATP11A, AQP3, IDH3B, UXS1, ASH1L, C2, SFTPD, CDR2L, IST1, TCF25, SPSB3, GSTM3, BEX2, DDOST, CACNA2D2, KDM5B, CD74, AGER, FXYD5, SOD3, PLEKHB1, JUN, VEPH1, SULT1A1, CD46, SFTPA1, C1orf35, DDRGK1, PPT1, ZDHHC1, CYSTM1, XAF1, RRBP1, TPD52L1, ICAM1, ARL6IP1, ZNF593, ATP5IF1, C9orf78, CXCL2, PITHD1, MRPS34, BTN3A2, NOD1, STAT1, CYBRD1, GUK1, F3, DAND5, RBBP6, DPYSL2, SMPDL3B, AKAP13, THBS1, LRRC36, TOR1AIP2, ANKRD11, WWTR1, PATJ, RIPK1, ERRFI1, MIA3, COPB2, FOXN3, SLC25A5, TRAPPC6A, CCN1, MGRN1, ALDH6A1, VKORC1L1, PRR15L, LMO7, PSMB8, PEF1, MUC3A, NDUFB9, NEDD9, NAA60, GSTA4, ZMYND12, HSPB1, ADRB2, HNRNPU, SEPHS2, COX14, CAV2, GAS6, SNAI1, EHD1, AURKAIP1, LARGE2, NIBAN1, TNNC1, NTHL1, COPS9, KIF22, CAVIN2, TP53BP2, TENT4B, OVOL1, PPP1R15A, ECI1, FHOD1, LTA4H, DCAF11, SFPQ, HSD17B6, C1orf210, RAB2A, ADNP, UPP1, DDIT3, C1orf198, HERPUD1, TNS3, OSBPL2, GBA1, COL4A4, SRRM2, BEX3, UROD, LPCAT1, SFTA2, KMT2E, TRAM1, FGFR1, B3GNT7, N4BP1, DHCR24, YBX1, LGALS4, GSPT1, SLC34A2, FLRT3, PHKG2, LARP4B, HBEGF, HLA-F, ZNF75A, RUSF1, FTL, TXNIP, TMEM130, MAVS, ALDH2, PPP2R5A, GALE, CLIC6, PLEKHA1, LRRN4, PRDM2, GPRC5A, QPRT, MACC1, EEF2K, TENT5B, GSAP, PAGR1, NDUFB10, SMARCA1, PAIP1, DDAH1, EPRS1, CLN3, VMA22, MAFB, SLC16A4, N4BP2L2, ICAM4, CISH, PTPN1, PRSS8, KLHL24, GADD45B, KIAA0319L, EFCAB14, DESI2, STMN1, SFTPC, NME3, ELOA, PEG10, MGST1, SF3B2, ARC, SULT1A2, ADPRS, CYC1, BRD2, TP53I11, NFYC, SDHB, HPN, CLIC5, COMMD2, CST3, GGA2, CYP4B1, ITPR2, GALNT10, HLA-DMA, TMEM219, MSLN, HSH2D, GABPA, USP40, CD55, COQ8A, FOLR1, ALG1, ESRP1, TXNDC11, PRICKLE1, PDLIM1, DMTF1, SSR1, C16orf89, MUC1, FOXJ3, FABP5, CLIC3, HLA-C, C1orf116, CREBBP, CHD8, CYP1B1, MMP7, PPP1R15B, NUDT9, EHF, BROX, RIPK4, ARF1, WDR74, HLA-B, TINF2, CTSF, PSMD7, HP1BP3, SNX5, COG4, SECTM1, OCLN, XIAP, CCNL1, PCMTD1, RSRP1, UTRN, COPA, USP7, LRRK2, RPS20, BST2, HLA-DRB1, ARF6, PDCD4, RPL30, ECI2, TM7SF3, FUCA1, PSME1, LRRC25, SERPING1, SAR1A, MRPS18B, GATA6, RBPMS, FBP1, C4BPA, CCND3, PCF11, POGK, LIFR, NOL9, SCPEP1, TPPP3, OAT, TCOF1, IRF1, ELOVL1, FUS, RBP1, PDGFA, ALDH3B1, RBBP5, TFCP2L1, SPAG9, PRRC2C, IFT38, COX4I1, RNF212, NUCKS1

Column: mmc4.xlsx-2_Cancer_TN_vs_PD-gene
Genes (984): NUBP2, PRR15L, HINT1, PJA1, ITGB2, HLA-DMA, HEBP2, ARF4, APRT, METTL13, PSMA6, DGKA, PSMA4, RNASEL, GPX8, SUCLG2, GPR87, PIR, LYPD3, HCLS1, TIMM50, RAB11FIP1, FKBP4, HSPD1, MECR, SELENOT, TMEM176A, PLSCR1, SLC66A3, ANXA2, ADH5, CRTAP, DECR2, RAB9A, UBA1, OPTN, NME1, GLRX3, HGD, CHP1, ZNF655, BST2, ARPC5L, GALNT7, UCK2, ADIPOR1, F11R, GALNT2, AP2M1, PDZK1IP1, RNF14, EFHD2, EIF3H, RARS1, GNPAT, RFX5, CBR1, RPN2, STK24, BATF2, BARD1, ATP5F1B, RTCB, C1orf116, RAN, ARL6IP5, SURF4, GSDMB, IL32, CDV3, PLIN2, ARL6IP1, ASAH1, MAPK9, RNF26, BAK1, C11orf58, GALNT12, BZW2, TFCP2L1, SDHB, CREB3, MUC1, PMM2, ASL, NCK1, TKT, RHBDL2, CKS1B, COPS5, PSMB2, H2AZ1, KLHL12, RHEB, IL13RA1, S100A16, TSPAN7, FTL, KCMF1, TACSTD2, ARHGAP1, FXYD3, COPG1, SECTM1, CEBPG, SPATS2L, PARN, KYNU, EIF2AK1, HSPA9, ATRAID, XRCC6, TLR3, ADAM15, CTSB, ITGA6, EIF4EBP1, AKR1C3, CLNS1A, STRADB, RPL35, TMEM41A, COQ2, CCT6A, PLEKHF1, RRAS, ZBTB38, NAXE, COTL1, MRPS15, TK1, GJB2, RGS10, IL20RB, UBE2C, SMAGP, HSD17B11, PSMD2, FUCA1, ATP5MC3, SNRPD2, FBXO7, GTF2E2, PPIA, PGM3, PSMD1, NCSTN, KARS1, DNAJB11, PLBD1, UAP1, RHOA, TACC1, PRKRA, DAB2, SYNGR2, PSMC3, LDHA, CD46, TMEM147, IGFBP3, RTN3, ETFA, LTAP1, SLC25A43, JUP, H6PD, ADAM8, SET, MYL12A, EDN2, ADK, OSTC, TUBB6, ANXA8, PARL, CRABP2, BACE2, UBE2A, FAM162A, GBP5, PPP1R12A, RNF114, BCAP31, BMAL2, HMGA1, YPEL5, NOP16, APOL1, ARPC3, ST3GAL4, TMEM165, PSMB9, C1GALT1, PUDP, NENF, BIRC3, UBE2H, SEC31A, CXCL1, SLCO4A1, ATP6V1E1, EIF4G1, TRAM1, PSMB7, APEX2, FOSL1, YWHAQ, EXT2, ARPC1A, TMED2, ARF6, PSMD14, KRT16, REEP4, METTL9, COPZ1, SUMO1, PDLIM5, P4HA1, PDCD5, PPA1, GCNT3, C5orf15, CNOT8, TXNIP, PERP, LIMCH1, GADD45A, COX7B, SLK, GIT2, UBE2I, PHLDA3, NAMPT, PLAT, NDUFS1, SAR1B, HNRNPA3, TUBA1B, PINK1, TM7SF3, VTCN1, RNF181, SDHD, C1GALT1C1, PARP9, SLC49A4, VDAC2, PTTG1, NIPSNAP2, COP1, COX6C, DDIT4, ALDH7A1, NDUFA1, SMCO4, BID, IFI35, RNF7, UBE2L6, LAMC2, SH3KBP1, NDUFAB1, MAL2, NDUFS2, SLC2A1, ADA, STAT1, PSME2, SSBP1, ASPH, SLC35A1, ECH1, PGAM1, ALDOA, CAPG, FAM107B, FLAD1, CBR3, RAB11A, GPRC5A, COMTD1, PPIF, PROM2, KRT17, BLCAP, MAPK13, ANXA3, GPX1, NDUFB4, TPD52, DDOST, H2BC12, MDH2, NIPA2, MPZL2, RALB, ZNF207, MCUB, COX8A, VOPP1, MRPL22, PHB1, ATP1B3, TES, RNF10, ENOPH1, UQCRC1, SNX2, PLEKHA1, GFUS, ANKRD13A, RNF149, NUDT19, TCIRG1, UQCRC2, STK3, MRPS12, TMC6, MKRN1, WARS1, RTP4, MET, COX4I1, WDR1, IDH1, PAFAH1B2, ITPKC, WDR45B, BRCC3, ACP1, FBXW5, SRP54, TAF9, CAPN5, SGSM3, GDE1, SLC16A3, VWA5A, STMN1, BROX, NINJ1, SDC1, BPNT1, LIMA1, VMO1, TM9SF2, TM2D2, CAPN1, CASP7, IARS2, PLAUR, TFPI, CD24, STT3B, CLDN4, SLC25A5, CORO2A, DLD, VDAC1, TMEM50A, ABRACL, PSMC2, MYL12B, AURKAIP1, DCUN1D1, PGCKA1, DERA, CACUL1, NECTIN4, CREG1, IKBKE, SLC50A1, COA4, TP53I11, YES1, FHL2, PSAP, TAPBP, CAV1, SLC25A3, ANTKMT, ITGB1, LRRC8A, PPIC, HSD17B4, GSKIP, FYB1, CHTF8, STARD7, EPRS1, IFI30, FABP5, USP14, TSG101, LAMP2, PYCARD, ATXN10, RELB, RAB10, GABARAPL1, CD74, PTGES, CYP3A5, DCAF12, CDK16, GNAI1, RNF213, COPB2, SRPRA, TALDO1, C3orf52, CDC20, PSMB4, TPD52L2, PUF60, RAB25, PSMD7, SLC16A4, OCLN, SEMA3B, TSPO, YWHAZ, NME4, HSPA4, MPZL1, TMEM33, TMBIM6, NHP2, ST14, PNPLA8, CHCHD2, GATM, B4GALT1, ILF2, SPPL2A, SYT17, PLAAT3, RNF130, MYD88, MVP, HNRNPC, YWHAH, REEP5, ITFG1, FAAH2, MSLN, CDH3, CTSL, GRN, HBP1, GBP1, HSD17B10, GSAP, ARRDC1, GPAT2, ATP5F1C, UMPS, ANXA7, BCKDK, CAPN2, HSPB1, OPN3, EIF2S3, LYPLA1, MRPL15, HLA-DPB1, TMBIM1, SDHA, UHMK1, CD82, RHOV, PRDX1, GLB1, PPT1, AGFG1, SACK1A, ZFAND6, CNOT2, PLAAT4, STIP1, ACSL1, PPP4C, SLC12A8, DBNL, HSPA8, ICMT, RAB18, SRP72, CMPK1, PSMB10, RAP2B, EIF3M, S100A11, OCIAD2, RPL8, CASP1, PRSS8, GAPDH, G3BP1, CDH1, TWF1, BAG3, TMPRSS3, TPD52L1, SMUG1, SPINK1, ARPC2, ANXA6, RHOC, PPCS, CLINT1, CTNNA1, PITX1, TXN, SQOR, RSL1D1, LAPTM4B, S100A8, ANXA11, NBDY, PPA2, ATP5MC1, DNPEP, LSM14A, SLC35C1, RER1, PRDX6, S100A2, SSR3, PPP2R1B, TNFRSF12A, MAGT1, ATP6V1B1, GSTO1, CPM, B4GALT4, PTGR1, TPI1, CFH, CYC1, RPN1, GALNT5, IRAK1, SNX4, SERPINE1, ZNF185, TMSB10, QPRT, MSRB1, MRPS34, DCTN2, DERL1, USP39, S100A14, GOLM1, CANX, PSMD11, EIF6, POP4, TPM2, G6PD, NTPCR, ATP6AP2, CLDN23, PAICS, PLS3, TRAF2, B2M, UNC93B1, MPPE1, GUK1, ACSL5, BLVRB, MRPL13, TPM4, PSMB3, TMED9, KRTCAP3, C2, GALM, CDR2L, AZGP1, MYO6, GPAA1, DNAJB6, CAP1, SAMD9, SRM, SPINT2, CYRIB, PARP14, SPG21, AKR1C1, NMI, LY6K, CD68, TRAP1, NME2, GFPT1, LY6D, PACC1, ERGIC1, CXCL16, LAD1, TMEM106C, KRT19, CPE, SERINC5, RPL9, VSIR, UBC, MRPL3, POR, HLA-C, GJB3, PSMC4, MMADHC, IFRD2, GALE, IFIH1, IL1RN, SFN, LSP1, KCNK6, PPP2CA, RHOD, LRRC41, ATIC, PGM2, SQSTM1, DUSP10, MRPL11, SNAP23, PTP4A1, ETFB, LMAN2, APOL2, NADSYN1, RHBDF2, PARK7, TIMM17A, TRIM16, ADAM9, NHERF1, SH3BGRL3, C9orf152, RRAGD, PSMA1, COX6B1, GUCD1, NQO1, HIBADH, GHITM, PDIA3, CTSE, CYP2S1, WFDC2, CNBP, TINAGL1, PTP4A2, PRDX4, CASP3, IFIT3, TXNRD1, TSPAN15, CCT3, ACOT9, VAMP3, ETV7, BABAM2, MAN2A1, PGM1, TGOLN2, ADI1, TAPBPL, HCAR2, SLC39A11, HLA-A, CASP4, CCT4, MDK, AAMP, CLMN, CAT, RNF168, TAP1, TMEM183A, GBA1, TAP2, MAPK1IP1L, PARM1, IDO1, ELOB, PDIA4, CSGALNACT1, TMEM176B, ADM, YKT6, DCAF13, SYPL1, F2RL1, VAMP7, AKR1C2, GLTP, ACOT7, FBLN1, DCTN5, GMPS, RELL1, FH, ERV3-1, CCNB1, PRXL2A, PSMA7, CNDP2, DDX56, PFKP, ANXA4, HADHB, H1-0, ACTR3, HFE, SHKBP1, CFB, TCF25, SYT8, CARHSP1, SLC39A1, ACO2, SMIM14, UBE2D3, EFNA1, ADGRF1, LITAF, ALG3, SDCBP, ACAA1, MAT2B, RNF141, RIPK2, ANXA9, C6orf62, FDFT1, TOR1AIP2, RAB7A, DSG2, GM2A, VILL, FAM3B, NDUFS8, GPN1, EI24, ERO1A, RCN1, BIRC5, TIMMDC1, FAM114A1, TFPI2, OSTF1, HMGB2, TRIM31, RCC1, GIMAP2, FASTKD4, PSMA2, SIAH2, TMPRSS4, SLC15A2, EXT1, PYGL, SLC44A1, CAPZA2, FBL, TRIM29, SRD5A3, NFKBIE, RNPEP, UBD, BEX3, HAUS4, AVPI1, KRT7, JPT1, TMEM219, RPS16, LAP3, CD47, TMX2, SLC17A5, TYMP, KRT15, KCTD3, RAB2A, TSPAN14, ARFGAP3, SLC25A39, HLA-B, GSR, LGALS1, CAMK2G, TMEM120A, PAK1, DHRS3, CA12, ALDH18A1, IMMT, ABHD11, GORASP2, UQCRQ, GPI, ASS1, SMIM15, PARD3, LYPD5, PSMB8, IFNGR2, SBDS, PSME1, PRRG4, SSR1, TMEM248, ARPC5, ARPC1B, MAPRE1, RAB1A, CLDN1, ARMCX3, GLUL, PPP1CA, SNRPA1, STEAP4, HPS5, VMA22, LCN2, FAM220A, PSMD8, TNS4, PON2, ENPP4, SYK, MUC20, PDHA1, QSOX1, EGLN1, LSR, BPGM, UQCRH, MACROH2A1, NAPRT, CSRP1, GLRX, CYREN, MTCH2, INPP1, HLA-F, HLA-DMB, S100P, HTATIP2, TAOK3, COG2, RAB4A, PAFAH1B3, ACTG1, CYB561D2, GPC1, SSU72, IFIT2, NMRAL1, SCCPDH, GSTK1, EGLN3, GOT2, RND3, CTTN, HTATSF1, DAPP1, ERP44, CNOT7, OASL, DHX15, FBXO34, TAX1BP3, ZDHHC13, FXYD5, GYG1, HMCES, CBLC, MOB1A, RBBP7, PDLIM1, MCTS1, PDGFA, RPS15A, GRSF1, BCAS1, SERHL2, RAC1, CTSS, ARF1, UQCRFS1, COXFA4L3, STT3A, HPRT1, XRCC5, CAV2, FGFBP1, ENO1, OAS1, NPM1, SRP9, PAM, HPCAL1, SMS, LDAF1, TGIF1, PDIA6, PIM3, ACTR2, ZDHHC12, TXNDC17, ZFAND2A, LAMB3, RHPN2, RAB5IF, HLA-E, HSPA5, PMPCB, CLTB, ISOC1, HEXB, TXNDC11, ACTB, GGPS1, TPM3, RPS13, TMEM265, EPB41L3, CALR, ADIRF, ALDH3A1, DPP3, ETHE1, ACKR2, STON2, NRBP1, PLAU, ALOX5, TBC1D15, HSPE1, ANAPC11, C3, GCLC, HTRA1, CHMP1B, BZW1, S100A9, ACP5, LYN, AP3S1, SLC41A2, TMED3, CAPZB, ECHS1, NACA, HADHA, RAD23B, PRELID1, UBE2J1, CDCP1, MRPL24, DNAJC3, PGD, JTB, TMEM54, PRRC1, XPNPEP1, IL18, RDX, SLC9A7, MARCHF5, EVA1C, SLC35F6
